Gene lists read by software from the paper's tables and supplementary files (Rummagene). Names were converted to human gene symbols, whatever the organism studied; row order is not kept.

Genes (7): ATP5PF F10 F2 F3 F5 F8 F9
Column: pone.0314650.s001.docx-0-Unnamed_0; pone.0314650.s002.docx-0-Unnamed_0

Genes (8): ATP5PF F10 F2 F3 F5 F7 F8 F9
Column: pone.0314650.s001.docx-1-Unnamed_0; pone.0314650.s001.docx-2-Unnamed_0; pone.0314650.s001.docx-3-Unnamed_0; pone.0314650.s001.docx-4-Unnamed_0; pone.0314650.s001.docx-5-Unnamed_0; and 7 more

Paper: PMC11658640
